Source: Rummagene, which extracts columns of genes from supplementary tables. Genes are given as human symbols even where the study used another organism, and not in the table's order.

Genes (404): SPTB, TBC1D30, STRBP, CPNE7, RIMBP2, ARHGDIA, KIF12, SLC38A1, HRK, SOX1, SLC37A3, HABP4, UBE3B, TIGD7, ZMYM3, PRDM10, PVALB, TERF2, TMEM266, CALML3, TFAM, AVPI1, MAGEL2, KIF21A, EIF2AK4, NCR3LG1, PGM2L1, PGAP6, HCCS, KRTAP5-8, SC5D, ARHGDIG, AACS, MAP3K14, MUC6, IARS1, ALOXE3, KREMEN2, PTGES2, HEY1, ANO5, MN1, PKD1, ZNF610, HLCS, POLR2E, CA10, CRABP1, ORC6, FLT3, B9D2, CMAS, ITGA3, GPR68, LIG3, GRK3, GAD2, PANK2, MARS1, PVR, NDRG3, TULP2, SH3KBP1, VAT1L, GNPNAT1, BBIP1, GABRQ, UNC5D, LRFN3, NR4A1, ZNF835, HAUS2, SIRPA, RSPH14, MAFG, EXOSC1, ZNF467, EGR3, REPS2, FAM117A, EFNB2, CARMIL2, ST8SIA1, SMARCD3, NKRF, PLEKHA1, ATP6V0D1, MORN4, FZD3, GNG7, PPP6R1, MCOLN1, BICDL2, CCDC106, SEC23A, PABIR1, APPBP2, IKBKG, SLC39A14, CHGA, P2RX5, MINDY3, SLC16A7, CD27, RALGPS1, LRRC4, POMT1, TMEM132E, MRTFB, PAFAH1B3, CACNA1C, PRRG3, VPS35, JHY, SBNO1, RNF24, HTR7, CYSRT1, COL6A1, NUDT4, KCNG2, PDCD2L, ANKLE2, LTBP2, ELAC2, PRMT7, CHAMP1, CSRNP2, SYT15, ADAMTS5, CAPRIN1, R3HDM2, LPL, KPTN, DEF8, CPNE6, SLC26A11, DOLK, CBX4, WWP1, INSYN2A, UBFD1, CBLN2, CALR, INSL3, GMPR2, SULT4A1, KLK5, UTY, WASHC2A, CAPRIN2, SIM2, TTC9, DACH1, CNTN5, IPO5, ZNF512B, GEMIN4, PROSER3, SACS, ZFP28, FANCF, PDCD7, MIS18A, NDN, CYGB, CCDC3, SMPD3, DPAGT1, GNB5, IFFO1, FASN, QTGAL, FRRS1L, ZNF570, POLE, ZC3H7B, ZNF285, GLT8D2, NXPH4, EIF2S3, ZNF180, TRHDE, TNPO2, CCDC32, DOK4, TRPC5, CHGB, STEAP2, LRRC37A3, CD82, APBA1, PTPN20, ACACA, SRPRA, ARHGAP20, PLD3, CRHR1, SMARCD1, SLC25A42, KCNAB3, FAM216A, SLC16A2, WNT11, TPBGL, DPYSL4, TRAPPC9, PDGFD, TMLHE, MPND, IGLON5, GSK3A, DPYSL2, OGFOD1, GGT7, ATP23, CA4, KCNK4, RHNO1, CNTNAP1, RTN4RL2, WDR24, ADGRB1, VSTM2L, ACSL4, CIPC, SYT5, FBXL16, SLX9, ZSCAN29, SNN, PRMT8, SPRING1, GPATCH1, ARL14EP, PI4KA, KLHL26, JMJD6, CADM1, B4GAT1, TBC1D16, ANKRD16, ZDHHC15, CNNM2, UBL3, GLCE, FBXO33, CBLN1, TTC7B, SHF, SEMA4G, ST8SIA3, GRIN2A, ST13, SMG8, SERGEF, ADAM9, ZNF33B, STN1, TFE3, LANCL2, CYB561, CALY, TMEM245, RHOXF1, THOP1, GRB2, RIC8B, CACNG8, ANKRD52, INPP5F, JOSD1, SLC39A9, ZFTA, NOTUM, ASPG, ZNF410, DAPK1, EIF3C, ZFP91, ZNF385C, XRCC1, CCNDBP1, ZNF592, FZR1, SEH1L, PDE1B, TG, TUNAR, NARS2, SULT1A2, EIF3L, SMIM10L2B, FGF8, NBR1, RBM23, DPF1, PLPP6, UPK2, SSTR2, CLSTN3, PPP1R37, TMC2, LY6K, CACNB3, NRIP2, ZNF267, MAP3K10, ESRP2, LOC102724594, TSNARE1, RASL10A, ZFAT, VRK1, PTGIS, STOML1, KISS1R, GNAO1, REXO1, RDH11, FBXO31, SCRT2, DHRS13, SLC23A2, WIF1, GLS2, ELAVL3, CATSPERG, BBC3, UBXN6, OTUD7A, MAPK8, ANO1, PCDH8, NKPD1, KCNE2, ZNF441, EGLN2, RAPGEFL1, OSBPL8, TMEM25, RANGAP1, OSGIN2, ELP3, GALR1, ELL, ZSCAN5B, CPT1C, GDI1, WAC, LPCAT4, TMEM268, CHIC1, ACOT4, SF3B2, OTUB1, CDC123, CHRM2, UBXN2B, CYRIB, AARD, CACNG4, NRG1, PUS7L, MXRA7, TUBB8, SNURF, KCTD2, HSDL1, CELF5, PARD6A, UBOX5, PEAK1, TUBGCP2, ARMC7, ZMYND19, ZNF630, FLCN, ST7, CDT1, EIF1AD, MIEF1, PDHA1, GALC, POLR1E, CDK20, GATD3, PPP3CB, ISLR2, SHC2, CARNMT1, ELFN2, LTK, TRUB2, NR2E3, ZDHHC24, PPP1R13B, TTLL12, TVP23B, CCDC47, TMEM272, RIC3, DDX25, ALPK3
Column: elife-70779-fig8-data2.xlsx-Raw_enrichment_results-Unnamed_72
Caption: of the adjusted p-value of each term. See also Figure 8—source data 1 and **Figure 8—source data 2**  Enrichment results of the genes in the consensus module (colored ‘turquoise’)

Genes (404): MFSD11, CNKSR2, ST3GAL1, MKRN1, JMJD6, CBX6, NETO1, TOX3, ADNP, CPNE7, RABGGTA, FKBP4, RNF157, KLK10, PNOC, GTPBP10, TACC2, DENND5B, PDHX, MSANTD4, PDZD7, AP1B1, BRSK1, FAM110A, ZNF106, THAP11, MMS19, C2CD2L, SLC8A2, PNMA1, CDH24, SLC29A2, ZNF574, FBXO10, RAB26, AFG2B, ZNF181, POU6F1, SAMD14, IFNAR1, TUBB4B, USB1, TMED3, SORL1, UBL4A, YEATS4, PHYHIPL, OPTN, SLC66A2, RAPGEF1, CHAMP1, NDN, PGAP6, SLC23A2, SPINT2, ZNF180, GLOD4, ALG11, KRT86, C2CD5, DCAF11, CELF6, ACE, GABRB3, SULT1A1, SACK1G, EXT1, KCTD17, ASPG, TMEM63C, ATXN7L3B, ASAH2, ZFP90, SEPTIN6, PRNP, STMN4, CSRNP2, FBXL16, DOP1B, NTN4, ASTN2, ATP6V0E2, NMRK1, NRIP1, CDK20, TXNDC11, GNG13, HACD3, ASPHD2, ANKRD16, PTPA, GGN, TANC2, GSS, THEM6, DNM1, COG1, NUP93, RLIM, LRFN3, LURAP1L, SPRN, ATP6V1G1, SLC37A4, SLC27A4, RANGAP1, EXOC6, HUNK, UBE2L5, BMS1, NOP56, LIG4, LSM8, BCL11B, RNFT2, BORCS8, PTER, ESCO1, PLCB1, FASTKD5, SMPD3, ZNF615, MFSD12, CPAP, LYPD5, CBARP, PDK3, MPHOSPH8, PGAM5, ZNF57, DUSP26, KHDRBS3, LIN7A, FARSA, ADAMTS8, THOP1, FBH1, BUB1B, TMEM179, NECAB1, WNT3, ABTB3, C14orf132, GNAZ, RCN1, YJEFN3, TENM4, PDXP, PDYN, RAD51, TRPC6, PCNT, PRKCB, CAMK1D, SIK2, CACNG5, SGSH, SAMD10, KRTAP5-9, GVQW3, STK32C, DYRK1A, EBF3, TRIP11, TSNARE1, RAB40C, CTSF, NR2E3, CCAR2, DSN1, SH3KBP1, FZR1, PNPLA3, JPT1, TTC9B, TOMM40, KLHL35, ARCN1, RAB3A, CENPP, CAMKK1, RHNO1, POLR2E, MAP3K9, TXNRD1, KIF5A, EPN1, SNRPN, AIRE, CDS2, ESRRB, NKPD1, PNMA6A, SLC9A6, OR2C1, EXTL3, ANKRD26, AMIGO2, ZMYND11, TADA2A, SPTY2D1, LMO1, PEAK1, ARMC7, ISLR2, GIT1, LINGO1, RAB40B, YPEL4, ZNF213, DHPS, ADGRB1, RSPO4, NOMO1, DPY19L2, NPM3, DGKI, TSPAN18, CST6, GPI, ALPK3, KRT17, SLC2A14, MYO5A, HES7, KCNJ4, EPB41L4B, CARMIL2, PPP1R1A, TMEM255A, CDKL5, SYT15B, FXYD2, TSPAN9, CYP2A7, CCND2, JPH3, ZC3H7B, PEG3, OSGIN2, TMEM132C, FKBP11, ZNF540, PNMA3, OLFM4, PARP2, SYAP1, CYP1A1, RGS9, LANCL3, TMSB4Y, TMEM117, CCNDBP1, AP3M1, SPINDOC, BLOC1S3, SVIP, SDCBP, ESRRA, REX1BD, RAC3, ST8SIA1, ULK1, ARPP19, ZNF653, TMEM106C, PTMS, AMFR, WDR45, TTI1, PITPNB, DUSP3, SLC2A13, ZFYVE27, HSPA8, RAI1, NEDD4L, CHRDL2, ZNF248, SPTBN4, CACNA1B, HLCS, SULT4A1, FBXW8, FAM161B, SNAP29, ERCC6, CIC, SLC7A1, GDPD1, ALOX12B, WDR44, COX10, PRR19, ATRX, KLF16, ADAD2, LPIN2, UPF3B, STK24, NTRK3, ASAP1, IGLON5, KCNH2, TUBGCP4, PLA2G15, MPP1, APPBP2, ADAM32, CAMK2G, KCNG2, DENND1A, PACS1, TOLLIP, MAMDC2, ARSG, EXOC3L2, AP2A1, HDIP1, BOLA2, SMIM17, BRF2, CALY, CDON, INHBC, SHC3, RAB15, CRTC1, AMDHD1, SPPL2C, PI4K2A, FOXRED1, FANCM, TEKT5, MMD, STXBP1, SPATA7, KLHL13, MZT1, WIF1, NHSL2, COL27A1, PPTC7, PPFIA3, MADCAM1, PPP1R3F, CDKN3, BECN1, FBXO33, KRTAP5-7, STIP1, DDX55, UBR7, TIPE1, CS, ATP6V1B2, FRRS1L, CRYGN, NAB2, INA, ATP2A2, ARC, NOB1, VAMP1, GJD2, SLK, CDYL2, PARD6A, UBXN6, NAPA, PDK2, SPATA2L, RPS6KA5, SLC16A2, ACTN1, KCNJ11, SHOC2, ZP1, CAMSAP3, GGNBP2, CHRNA7, SPRY3, TEF, EBP, CKMT1B, NOTUM, PRRT4, ZNF528, CCDC177, LILRB5, ZNF713, R3HDM2, ORC6, ZSCAN5A, KCNH4, TPD52, RAD23A, FAM24B, RHOBTB2, TMOD1, ZNF382, MAFG, NPTX1, SLC16A7
Column: elife-70779-fig8-data2.xlsx-Raw_enrichment_results-Unnamed_73
Caption: of the adjusted p-value of each term. See also Figure 8—source data 1 and **Figure 8—source data 2**  Enrichment results of the genes in the consensus module (colored ‘turquoise’)

Genes (407): NSMF, C2CD5, FBH1, GCAT, AP2A1, ARHGEF7, NTRK3, MRM3, ZNF285, DUSP14, SIPA1L1, APOOL, KBTBD3, KNSTRN, DHPS, SIPA1L3, FBXW8, ASTN2, ZNF587B, TMEM145, TP53BP1, TCP11L1, SUGP2, UNC79, CLTC, ABCC8, MEAK7, IL17RA, TMEM229B, KIRREL3, GSK3A, CHGB, MINAR1, DNAAF2, NCBP1, KIAA1549, ATRX, MPHOSPH8, ARIH1, SEMA6B, DRICH1, TIMP2, FAM135B, RPS6KA6, GABRA5, CUX2, ITFG2, GDPD5, USP25, ASB6, ANKRD42, ZC3H7A, CCDC34, NOP9, PNPLA5, SYNE4, TNFRSF13C, UBASH3B, PIP4K2C, IPO4, DHRS11, ZNF667, LYNX1, KRTAP5-8, VSIG10L, ZNF484, MFSD11, KLC2, PRPSAP1, PDE4C, NEFH, AARS1, GRIA3, NLGN4Y, RS1, SCAI, CACNG3, BICD1, NKRF, KCNG1, KLF5, SFRP5, PARP2, CALHM1, TMEM132D, DYNLT3, SNPH, BIN3, MIS18A, AVPI1, EFNA2, KIF5A, NMT2, SAMD12, PTCHD1, ARHGEF25, GCHFR, CYP2E1, HDIP1, CENPN, NELL2, PRKAG2, TNPO2, ESRRA, HYOU1, CACNA1H, BRCC3, NUAK1, CPLX3, PTGES3L, CENPV, CATSPERZ, CLPTM1, DGKE, CCDC87, TMEM59L, CBX4, RHBDL1, EXOC3L2, PCDH20, WDR44, MMP24, SLC32A1, PRPF19, KICS2, TLE6, FASN, PAK1, RSPO4, ADCK2, ERCC6, C1QL3, PDCD2L, CSDC2, GALNT16, TMEM62, ATP6V1G1, DIRAS2, CDH3, RAB11FIP3, KCNMB4, ESYT1, ATF5, MGAT3, SLC8A3, BCAT1, GSKIP, PWWP2B, GOLGA2, TEF, CYB561, MN1, NAPA, MYH10, PSMC1, MORN4, SLC26A11, CALB1, SPATA2L, ZSCAN29, GLE1, MASTL, CALR, TMEM121B, IFFO1, TMEM143, PARD6A, NXPH4, INHBE, TUBB8, LGMN, NACC1, ATG9B, RBBP7, CYP26A1, TBCD, PIP5K1C, CDIPT, ZFAT, P3H3, TAFA2, RNF113A, PAK5, ZNF749, SIM2, SYP, COASY, RBFA, B9D1, MAP2K1, GSTO2, CHMP7, SMARCA1, FOXJ2, ADGRB1, SSTR2, CYP1A1, TBC1D25, RDH13, SETX, BRSK2, PPP2R1A, NUPR2, SPRN, FDXACB1, CACNG5, SRC, TP53I11, IMPDH1, ARMC7, TINCR, TIGAR, UNC5D, MYZAP, TCEA2, AMDHD1, SCG5, ANKRD29, KCNMA1, ZNF582, TMEM179, ADRA2A, SNRPN, CBARP, CASKIN1, TVP23A, STRC, PACS1, ASH2L, DYRK1A, ZNF410, TM9SF2, MARK2, COQ6, PRDM4, POLR2C, DMKN, DNAJA4, CCND2, ZMAT4, CCDC6, CLDN12, CDS2, GRP, ZNF503, EFR3A, ZNF33A, MPP3, ATCAY, RPTOR, POU6F1, TCERG1L, ASAH2B, JPT1, AMN1, C19orf12, MAPT, CACNG1, MIP, CORO6, RAC3, DISP2, COL2A1, PPFIA2, IFT38, GNG13, TRMT6, RET, EPB41L4B, TRIM66, EPB41L3, ERCC2, OPCML, NSMAF, IDS, DUSP4, CFAP410, ATP2B3, ZNF263, USP2, TRIM35, OGDHL, CLMP, TOM1L2, DESI1, ZDHHC21, SPIRE2, BCAS3, STK35, LTBP4, RNF121, GGA3, BIRC2, SH2D3C, RPRML, MMP15, LZTS1, HNRNPL, SSTR3, OSTF1, SPRED3, C10orf88, JOSD1, MPP1, MEGF8, ZNF835, SLC30A4, PTPN3, CELF2, TESC, GCH1, HAP1, RNF6, ZNF610, PDXDC1, KATNAL1, CSNK1G2, CNMD, FBXO16, ELK3, IDH3A, SFXN3, B3GLCT, ZNF540, HES7, NETO2, MAZ, PSCA, LRRC61, ZFP92, GPR162, TRIM32, NGB, RTL5, ZDHHC5, FXYD6, CNKSR2, PTPRA, ARF3, PTGR3, PPP1R9B, KCNC2, GRIK5, NOTUM, SLC66A2, LRRK2, ZFP90, SPIN1, IGSF22, FAM24B, CEP170B, XRRA1, MAPK8, KLHDC4, DDX6, TGFBR3L, DNAJC28, NPTX1, SENP8, IMPA1, RTL6, YEATS4, ZNF28, FJX1, EPN1, IL11, KRT81, ANKRD7, IRF2BPL, PPP1R3E, NPAS4, DIP2C, DOC2B, HAPLN4, MEIS2, PLD3, HSPA14, ZNF77, ARC, RPUSD4, ARMH3, ATP2A3, RPS6KA4, MARK4, NUP93, PIP4P1, PKNOX1, UPF3B, ANKLE2, KLF9, MESP1, ALDH1A2, PIP4P2, CPAP, PPTC7, GPR68, NUDT10, LZTS3, TSPAN9, LANCL3, TOMM5, P2RX6, HCN2, EDC4, CYP46A1, GNAO1, SLC4A8
Column: elife-70779-fig8-data2.xlsx-Raw_enrichment_results-Unnamed_74
Caption: of the adjusted p-value of each term. See also Figure 8—source data 1 and **Figure 8—source data 2**  Enrichment results of the genes in the consensus module (colored ‘turquoise’)

Genes (413): ELK3, MIEF2, GRIA4, CCNDBP1, EFNA2, COG1, RORA, CBX8, PSCA, ZNF582, RASGRF1, CALM1, SPRYD4, MEI1, SNAP25, VTI1A, ZNF219, PDE2A, EML1, KCNC3, CAPN12, KLHL26, RTBDN, TPSB2, KCNJ1, POLRMT, SYCE1, TTC39C, AP1G2, RAC3, MED6, BBS4, NPTXR, DDRGK1, SPRED1, ACACA, GARIN1B, CDK17, USP10, LMO7, UBE2I, MARS1, ASB8, CHST15, PPM1H, BRAF, PRICKLE1, NIN, DESI1, MINDY3, ZFP28, SLC2A11, MEGF8, C19orf12, PTRH2, FERRY3, FBXO27, RPS6KA4, NOB1, SORCS3, SAFB, ZNF138, TIGAR, PRDM11, NETO2, ANKEF1, ANK1, SEPTIN6, MLX, GEMIN7, SHC3, CIBAR1, PTCHD1, CIPC, DNM1L, GGA3, CACNA1H, KCNC1, OGDHL, CCNE1, GAS7, ZNF473, NEFH, GART, IGFBP6, JHY, LARP4B, NRIP3, PIP4P1, XYLT2, PTK2B, KIAA1549L, RAD23A, PROSER3, RHNO1, NUMBL, CORO1C, ZSWIM9, CHGA, ZMYND11, CELF2, TRHDE, ARNT2, RHOXF1, OTUD5, ZNF530, ESRP2, QTGAL, SLC4A8, TLE6, ABCC1, SIRAL2, LOC102724594, SREBF2, OSBPL8, SYNJ1, PGK1, TRUB2, LMAN1L, CNIH2, CFAP20, ERCC6, ELFN2, SPTBN4, TBCEL, PTPRM, PIGQ, PHLDB3, B4GAT1, PPP2R1A, PANX1, ECPAS, CACNA1A, EPS8L1, MZT1, TESC, KRAS, APBA2, TUBGCP4, GRB2, ZBTB7A, ENTPD4, TSC1, DOK4, NUDT11, ZFP91, CDH3, SPTLC1, TSPOAP1, TEX29, SYNGR4, GABRB3, CDK8, SEPTIN3, AMFR, DGAT2, TIGD7, EGR3, B4GALNT1, NEU3, SLX4, TSPAN7, FZD3, ESRRA, MESP2, UBE2S, BICD1, ARMC6, ATP8A2, KSR2, PI4K2A, ST6GALNAC6, MLST8, TMED8, CASK, RNF41, ARSG, DCAF4, TG, PRMT8, ITIH2, SPTBN2, PTPRR, CUX2, C2CD4C, FLCN, CA8, HACD1, FIGNL2, LY6E, SNN, LRRC37A, ARC, DNAJA4, OCRL, AVP, DDX28, ATCAY, ZNF528, SSBP4, CLPTM1, PNPLA7, TMEM132A, ULK3, CBLN1, NPM2, ATP6V0A1, HSD11B1L, TGM1, PNPLA3, CX3CL1, CACNA1F, RFK, EPN3, TMEM185A, NEURL1, SCN4B, ZNF365, ASB2, ZNF667, PARG, KCNK9, OTUD7A, RHOV, GNB3, PLK5, NF2, BAHD1, PCCA, SPTAN1, ADAMTS5, TMEM191C, TMX4, ZNF468, CEP170B, WNT10B, PEG3, PTPN3, ZNF567, CIC, CHM, UBE2O, PELI3, KCNMA1, ENDOV, RNF152, INPP5A, GPR179, ADNP2, P3H3, RUNDC1, NMT2, XPOT, GFOD2, TCF25, SLC12A1, HPS6, ZWILCH, FREM1, GOLGA7B, SPRED3, GRAMD1B, KLHDC2, FAM90A1, PEX26, PCDH8, SH3KBP1, ACE, KCNG2, TRIM32, BAIAP2, AASDHPPT, SYNDIG1L, SNPH, EIF2S3, SIRPA, DUSP14, PGRMC1, BRF2, MAP1A, PTPN5, PSPC1, USP20, MOB2, KAZALD1, SGSH, ENTREP2, PIP4K2C, ARG2, ZKSCAN2, CACNG4, LINGO3, JPT1, SLC10A5, SPIRE2, FARSA, MGAT5B, SPINT2, FAM161B, METTL15, MAL2, CYP2E1, SRPRA, HLCS, UQCC1, TMEM255A, NANS, FBXL16, ADISSP, ZFAND5, SLC6A15, PNCK, NECAB2, POLR1G, LY6K, PFKM, RBP4, ARHGEF25, SLC43A2, SLC38A1, UBE2G1, WAC, PPP1R37, TMEM268, AHNAK2, UPK2, KHDRBS3, GSPT1, KCTD13, BRINP1, CDK14, ZNF33B, KPNB1, ITFG1, PIANP, LRRC4C, ANKRD54, UBE2L5, PABPC1L2A, MIEF1, WNK2, CSNK1D, ZNF610, WDHD1, ACTR5, EXOSC3, STAR, FRY, GSR, LIAT1, MESP1, RIMBP2, ZFYVE27, FASN, ATP2B3, CCDC88C, RIC8B, KCND2, VRK1, NECAB1, XIAP, GALNT11, DPAGT1, ALDH1A2, CCDC47, PGBD4, CKMT1A, PPP2R2D, ZNF711, MARK4, NYNRIN, SLX9, HDAC5, VPS26B, SNAPC2, AKAP10, NMRK2, OTUB1, RASGEF1A, PARP6, B3GALT5, RBFA, SCARB1, ZFP64, AQP11, EIF5AL1, ZC3HAV1L, R3HDM2, PSTK, PDXK, TRMT6, DDX54, SLC39A9, CSTF2T, HSPA5, TLE5, HAS3, SEZ6L2, UTY, TPTE2, CDK5, BRCC3, SLC6A4, VAMP2, NOP56, CDKL5, BCO2, CTU2, DEDD2, UPF2, ZNF814, ST3GAL2, NRXN2
Column: elife-70779-fig8-data2.xlsx-Raw_enrichment_results-Unnamed_75
Caption: of the adjusted p-value of each term. See also Figure 8—source data 1 and **Figure 8—source data 2**  Enrichment results of the genes in the consensus module (colored ‘turquoise’)

Genes (410): COX11, PBX3, RFC5, GCNT1, DPP3, DACH1, MED21, BLOC1S3, ASAH2B, TNFRSF11A, ACTN1, KIAA0513, KANSL2, MESP2, OAT, ASB16, TMEM63C, KCTD13, TADA2A, ARHGEF25, NACC1, CELF2, POLR2C, ZNF829, RAB12, LZTS3, FBXO21, RTL6, RBM12, CABIN1, GEMIN4, RUNX1T1, PPP1R3F, ZNF587B, FGF17, TNFRSF13C, RAB39B, TOP6BL, CERK, TSHZ3, RAB40C, USB1, PTPRA, PGP, MAP7D2, CAPS2, CELF6, PVALEF, GARIN5A, CKMT1B, ABTB3, SAMD15, CCT8, ZNF174, CREB3L3, ZFYVE1, CCNY, MYBBP1A, SKA3, FOXK2, CNNM1, NAV3, PTMS, CSNK2A2, PPRC1, PPP1R16B, LCTL, CACNA1I, ZMYND19, MED9, GUCY1A2, PLK5, FGF14, SHC2, RASGRP2, STN1, MSANTD4, CRABP1, MLLT1, CDT1, SREBF2, RITA1, FAM171A1, SMIM17, CCDC47, MPP3, PARP11, NSMCE3, YARS2, CYP46A1, WASF3, CA12, XRCC1, CCDC86, CNFN, GRAMD1B, GPR107, NF1, FGF22, PHKB, MMP17, MPHOSPH8, SLC9A7, CHAC1, CYP24A1, GSPT2, PFAS, NEFM, ZNF528, FOXRED1, DPYSL4, ZER1, TXNDC11, MARCHF9, ZDHHC13, AVPI1, CLVS1, TBC1D30, HSPH1, HLCS, SLC29A2, JAG2, TASP1, RBFOX3, C2CD2L, OTUB2, CCDC32, PDHA1, POLR3A, AGAP3, GALR2, RET, HECTD4, ACVR1B, NBEA, ARSG, PCDH19, BAIAP3, COL2A1, GGA3, KCNA4, DYNLT3, UBXN8, FIGNL2, FAM120A, MARK4, LRRC37A2, LONP1, RHOBTB2, CD276, MINAR1, NEXMIF, MPPED1, SLC26A11, CALR, CCDC106, CKS2, USP25, ITFG1, NUDT4, CACNA1G, TMEM35A, IARS1, RETREG3, ASH2L, PIP5KL1, CDKL1, DDN, VWCE, PLEKHD1, SFRP5, NPHS1, RAB37, HS3ST4, MAST1, NPTX1, SORCS1, CELF5, ING3, CACNG5, USP22, DIP2C, GABRQ, VAT1, CEMIP, UCHL3, TAF4B, ZNF667, XRCC2, GJD2, PARG, ARHGEF17, CTXN1, NOMO3, ZNF526, KCNH2, EXOSC6, ZIK1, CBX6, PRH1, PTGES3, CYP51A1, NDUFA9, SEPTIN6, TM7SF3, FLRT1, TLE5, CLEC2L, TLCD3B, TTC7B, IPO7, RIC8A, FAM219B, SYT13, EIF2S3, XPNPEP2, DBNDD1, RABGGTA, SLC25A42, DNAJC28, DNAJC25, COPS2, STAM, CD82, HNRNPL, TMX4, KLF16, STXBP6, ELL, UBE2I, WDR76, ISM1, GCAT, BRI3BP, SLC66A2, EDC4, MEGF8, ZNF273, ZNF239, ADAMTS13, ZSCAN29, DEGS2, BRINP1, SLC38A8, USP5, ANKEF1, TRAP1, TSLIG3B, SLC37A4, DPY19L2, CORO2A, GLB1L3, CDC25B, SACK1G, THEM6, CPLX3, TUBA8, KIF5A, SLC27A4, ADCYAP1, GOLGA8H, TXNDC16, CYGB, TIMM50, PSCA, EXTL3, KLHL35, CSNK1D, FAABTP, UNKL, TMEM143, POLR1G, CHRM5, FAM135B, TSPAN9, DMWD, CHTF8, ADARB1, F7, AREL1, TTC12, SOCS7, TOX3, LRFN3, MYADM, SHISA9, MYCBP2, FBXW2, GSK3A, PPP1R37, SLC37A1, PALM3, ZNF845, DCLRE1A, TP53BP1, EEF2, EGR2, SUPT16H, RPA1, C9orf40, ENTREP2, SLC35G1, KNDC1, TCF25, GDPGP1, ZFAND1, DCAF10, COQ6, MAP4K2, RNF215, PDZD4, MYG1, PLA2G15, RPUSD2, SEC61A2, FOSB, RPS6KA6, WNT11, ANKS1B, DKK1, CCN3, FBXO3, USP12, MPZL3, DNAAF9, NUP93, DUSP8, KCTD14, OPN1SW, GNG7, LY6H, GNB3, ST3GAL1, RNF43, ECPAS, TMEM178B, GATD3, ASB8, SSTR2, SCO1, ZNF597, TMEM255A, APPBP2, TCF20, GRIPAP1, RPS6KA4, SC5D, HOMER3, CHST15, WDR37, LGMN, SLC16A8, TTC39B, DNM1L, TRAPPC9, ZNF28, LY6K, CDK17, DPCD, GRIN2D, DUS1L, AP3M2, FSD1, BAG4, RYR1, AHNAK2, PDP1, VAC14, CCDC25, ZSCAN1, B4GAT1, C2CD4C, SYT5, SVOP, NIPSNAP1, TTC9, PNCK, GRB2, ZNF470, SCN3B, TBC1D16, PTER, MOAP1, CABP7, SERGEF, LONP2, ARMH4, PUS7L, ASTN2, DYRK1A, SFTPA2, OGDHL, LIPC, SYCE1, KCNC3, RAD51AP1, ANKRD52, ADNP2, TPSB2, C1GALT1C1, SIRPA, JPH4, GPR83, DCAF12L2, NFE2L1, CASK, HAS3, TMC2, LTBP4, UBE2L3
Column: elife-70779-fig8-data2.xlsx-Raw_enrichment_results-Unnamed_76
Caption: of the adjusted p-value of each term. See also Figure 8—source data 1 and **Figure 8—source data 2**  Enrichment results of the genes in the consensus module (colored ‘turquoise’)

Genes (409): GGH, PPP6R1, GLOD4, NRGN, PGK1, TOP1, DIRAS2, LRRD1, LY6K, CIC, C2CD4C, ADPRM, ZFAT, MAP4K2, ASPDH, PSMC4, CIBAR1, ABCF2, CHMP7, TFE3, B4GALNT1, PUS1, LANCL3, PFKP, ENDOV, HNRNPL, DMTN, C1QL3, NEFL, AARS1, RIC8A, UBXN6, TRIM32, HYOU1, NUTM2B, PARP11, EFNB2, GABBR2, SCN3B, EPOP, CDC123, POLR2C, TUBG1, ENO2, BCAS3, ZDHHC24, TAFA5, SULT4A1, CBX8, IFT38, SEC14L4, PANK2, ERVK3-1, GDI1, SKIDA1, SHD, EXOC3L2, AMDHD1, RASGEF1A, CYTH2, CACNB3, CACNA1A, PKNOX1, CACNG8, BLTP3B, HEATR3, TRHDE, XPNPEP1, GOLGA7B, PRUNE2, ADPRHL1, UPB1, CENPP, GSE1, FSIP1, JMJD6, ZNF382, SLC2A6, RORA, JAG2, NOLC1, GRIA3, PIP4K2B, RTN2, CCND2, TIMM8A, RTF1, TBC1D31, SCAMP5, TASP1, CCDC177, SUGP2, TSPAN7, USP27X, UBE3B, VPS53, ATG9B, RASL11A, PRKACA, KSR2, CSNK1G1, AGK, SLC37A1, PLA2G15, CKMT1A, FBXW2, PSPC1, WARS1, ARNT2, QPCTL, DCLK1, SNAPC3, GLB1L2, CSNK1G2, NKPD1, DYRK1A, DOK5, STRN3, GOLGA8H, CCDC136, NRBF2, SEC23B, FAM3C, TLL2, MACROD2, GALR3, KDM7A, COG1, RPP25, UBE2Z, EPB41L3, GLE1, SLK, DRD2, KCTD1, NCAM2, NELL1, SESN3, PPP2R5B, KL, WDR24, ARHGAP36, GPR162, RAD51, CBLN1, NCS1, SLX4, ATRN, RBM23, ZBTB7A, GDPGP1, RAB14, ZNF875, ACYP1, SYNGR4, PHF20, CDK16, ERV3-1, ACTR3B, NPAS4, PHKB, CCDC157, KLF16, UNKL, ZNF28, MPP2, GUCY1A2, DNAAF9, NOG, TMEM25, FGF8, ADAD2, RPGRIP1L, ABHD12B, SYT7, FOSB, ACOT4, TIRAP, GPR68, OAT, LIN52, IRGQ, MTMR4, GRB2, MMP15, RANGRF, PPP4R4, FGF9, PLCB4, GALK2, ARL14EP, MAP3K9, B9D1, RALGPS1, CACNG4, COL6A1, CABP7, PDZD4, PDYN, SORD, MYPOP, MCHR1, SNX16, ZNF529, PKP2, NGB, PSMD12, CELF5, OSBPL8, FARSA, ZP1, ZC3H7A, RRP7A, FJX1, KDM8, UBE2D1, SLC25A23, SYT12, NOS2, RUNDC3A, CACNA1B, ZSCAN1, BORCS8, NPTX1, CLCN7, RNF157, FASN, TSPAN18, SIRT3, HINFP, ACVR1B, PARN, NYNRIN, CSTF2T, SLC25A25, ARMCX3, SLC45A4, AHSA1, GOT1, NDUFAF6, MEIS2, NUMBL, GPR137C, MAP1A, ADAM12, YEATS4, WASHC2A, RHEBL1, ABCA3, CAPN5, SYT1, GALR2, RPTOR, ELP3, SMARCA1, CHRNA7, NSDHL, KCNJ4, DUSP4, SMIM45, PFKM, PRDM4, RPS6KA3, GALNT18, LYNX1, ALG8, KCNK9, PALM, PRDM10, ZNF248, SACK1D, TUBGCP2, CA10, UPF3B, PEG3, CAMK1D, OBI1, TNFRSF13C, ZNF48, TLNRD1, THEM6, ARHGDIA, TUBB3, WNT16, ZFYVE27, CBX7, CCDC184, AACS, FBXO27, LDHC, NAB2, SSTR2, CALCOCO1, ATRNL1, ZNF468, MINDY3, GNB1L, NUDT14, ALOX15, AAGAB, ZSCAN5B, WDR37, STIP1, INSYN1, PRMT7, PHLDB3, FAM168A, PGBD4, GPR12, MZT1, PYCR3, DOC2A, GDPD5, UBR7, AGAP2, SLC29A2, FAM156A, MLLT1, RAD23A, CHTF8, TOM1L2, UTP14A, CARNMT1, TAMALIN, PARG, DUSP14, CHGA, MADCAM1, RAB40B, STAR, UNC45A, WSB2, SPIDR, ALDH1B1, ADAMTS10, APAF1, ZFP28, CS, UBE2I, ARIH1, GALNT8, TBC1D13, TMEM191B, FZR1, DOK4, BMAL2, ZFY, STK32C, AGAP4, RBFA, CTSD, ZNF169, GART, NOP56, DNAJC25, UPF2, PIP4K2C, C1GALT1C1, LZTS3, YARS2, CFAP410, DHRS2, RAB2B, SLC38A1, LRRC37B, UTP4, CALB2, LRFN1, REX1BD, BAIAP3, TIAM1, SLC7A6, TP53BP1, KICS2, DDHD2, CDH7, DIRAS1, DACT1, ALKBH8, FOXK2, CHRNA5, MANSC1, NRG1, RAB37, MPP3, YPEL1, ANXA11, LPCAT4, RAP1GAP2, PLBD2, GSK3A, GNG10, CORO7, ARL17A, DTX1, CDH8, EIF4ENIF1, SLC35C1, TMEM35A, FADS6, RALBP1, SORL1, SHC2, GALNT16, CPNE7, EML1, CYP27B1, LMO7, ANKRD27
Column: elife-70779-fig8-data2.xlsx-Raw_enrichment_results-Unnamed_77
Caption: of the adjusted p-value of each term. See also Figure 8—source data 1 and **Figure 8—source data 2**  Enrichment results of the genes in the consensus module (colored ‘turquoise’)

Genes (411): TIGAR, TMEM59L, NOVA1, GLA, LNX2, ZNF821, PTGES2, PLBD2, ZNF468, CTSF, ERCC6L2, DEF8, OCRL, IRF2BPL, PELI3, TIMM50, GINS3, CBLN1, PTPRT, TMEM132C, VPS13A, ANKRD24, API5, PDP1, VAPA, MAPK8IP3, NOVA2, PITRM1, PIN1, CHAMP1, RCN1, MEAK7, SHC2, FSCN2, PSMD13, ARHGAP28, DAAM1, MFSD11, MPPED2, SPRED1, PNOC, GSG1L, MADCAM1, SEC61A2, MAFG, PALM3, ARCN1, ADCY9, P3H3, NLK, SIPA1L3, RNF157, TUBG2, ZNF575, CCNF, KCTD2, DMWD, PCSK2, PNPLA5, VKORC1L1, RNF113A, SPMIP1, PNMA2, CDK5, TBCD, TMEM65, KCNMB4, ZNF845, CA13, ZNF41, PEAK1, C1QL3, HAPLN4, PACSIN2, GRK3, STX17, FBXO27, SMPD3, SLX4, CNKSR2, SPTAN1, BORCS5, GALNT9, MAP3K10, MEX3B, CHUK, SPTY2D1, AP4S1, METTL2A, ARMC7, MACROD2, BAIAP3, MEGF8, SLC12A6, GDI1, SMIM17, NOTUM, BLOC1S3, TOX4, TXNDC16, ZNF711, TIPE1, TSPYL2, AFG2B, ZBTB45, SUMO3, RGS6, DUSP26, ATRN, CYP1A1, ARMC6, UBE2O, RAE1, NRG4, CDIN1, VPS18, CCDC120, STT3A, TRAPPC9, RAD23A, WARS1, STAC2, SLC25A17, TUNAR, ZNF554, HDAC5, THEM6, STXBP1, KIF21A, DBH, AKAP8, CAMK1D, CSNK1D, TCF20, MRM3, PWWP2B, SLC37A1, SYNDIG1L, BEX1, ASB16, RBP5, DOK4, ALG12, UTP4, PLPPR3, RHOT1, DAGLA, UBASH3B, TP53AIP1, DDX21, FAM3C, CSNK2A3, PPP2R5B, CALY, WDR25, NALF1, GNG10, ALKBH8, LETM2, ZBTB7A, PTDSS1, CDH24, GOLGA7B, MAPK1, MAP6, ZNF689, CEMIP, CCDC157, SMG8, ZNF584, SPATA2L, PHLDB3, MBOAT7, RAB14, DPP6, IL17RA, GNPNAT1, ARHGAP36, DLGAP4, ADAMTS5, CHPF2, DOLK, XK, DDRGK1, SMARCA1, TSNARE1, SLC8A3, KCNIP2, OBI1, CNNM1, DAB2IP, TUBB8, CDH2, UBL4A, TRIM69, NDEL1, GID4, ANO5, KCNA1, ELK3, GRIA3, GPATCH1, MCM4, MBTPS2, USP11, KCNC2, PFKP, FADS6, PSMD12, PHLDA2, ZNF484, OPA3, GNS, TOX3, XRCC1, CNTN5, NUDT14, SLC5A3, ELOVL3, MAPK8IP2, GPR176, CARMIL3, CSNK1G2, CHRNA7, TMEM132A, RHOV, ZW10, FEZF1, CCDC3, NAA20, SLC35E4, WASHC2A, SMNDC1, GFRA1, CHRNA3, ATP23, ESRRA, KRIT1, NUDT10, B3GAT1, DYRK1B, KLF5, PRPSAP1, DGCR6, VAC14, ZNF33A, KHDRBS3, KANSL2, COX11, BTBD6, ELMOD1, KPNA2, NXPH3, RTN2, CCND2, NPIPA2, SLC25A23, PPFIA2, SOCS7, BAIAP2, MARK4, SEL1L, PNMA1, LYPD5, KLHL42, ZNF567, GSK3A, FLRT3, ZNF875, FZR1, RAB40B, HMCN2, HUNK, ZNF835, NPIPA9, LY6E, DMXL2, COG1, NR4A1, INSYN2A, NXPH4, FBXO31, TERF2, TAS2R4, FGF22, P4HA3, UGCG, SEMA6B, BMP2, MEIOC, FBXL16, ENTPD4, LZTS3, PAK1, CKMT1B, RTL8B, LMTK3, SOHLH2, BHLHE22, GRK2, GPRIN2, GSPT1, SYNGR1, CDCA5, CRY2, NUDT18, GJD2, ATP2A2, ABCG4, CAMKK1, PRMT7, SKA3, ADISSP, PPIP5K1, SH3GL2, OPCML, USP12, ZNF623, ACTR6, CBLN2, BAG4, IER2, CCDC184, VPS11, CBX5, PISD, PKNOX2, MIP, MOAP1, CD276, SLITRK5, RNF215, SLC43A2, NPTXR, PIP4K2B, TAOK3, RCCD1, DKK1, LINGO3, AMIGO2, COMMD3, ZNF304, RFC5, ARF3, CRB3, ANKS1B, PIF1, FTO, MARCHF9, ADNP2, CCDC88C, TAMALIN, HACD1, CPAP, SGSH, UNC79, BEAN1, KCNJ14, ALKBH1, TUBA1B, CCSER2, IGFBPL1, TM9SF3, ARVCF, ELAC2, SYT1, ANKRD54, LYNX1, SPRING1, NMRK1, SIRT3, NUTM2E, ZSCAN18, BRSK1, LRRC4B, CENPP, TLN2, RAB6A, RPRML, ASAH2B, ARHGEF25, C15orf61, U2AF1, USP35, WSCD2, TLCD3B, DNAJA3, SLC9A7, TMC2, ITPKA, UNKL, SEPTIN3, USB1, TMSB15A, SMIM18, WASHC2C, GSTO2, BRINP1, NKX1-2, SLC47A1, PNMA3, PHYHIPL, MAB21L1, DGKE, PKP2, TP53I11, SLC37A3, PVALEF, HEATR3, PTHLH, GLTPD2
Column: elife-70779-fig8-data2.xlsx-Raw_enrichment_results-Unnamed_78
Caption: of the adjusted p-value of each term. See also Figure 8—source data 1 and **Figure 8—source data 2**  Enrichment results of the genes in the consensus module (colored ‘turquoise’)

Genes (405): PKP3, IL34, KIFBP, FMN1, ARMH3, WNK2, DGCR2, ARMC7, SYT13, SHANK3, TSPYL5, NOP56, AARS1, COPS2, ARMCX3, SLC6A15, NARS2, SKIDA1, STT3A, RTL1, ZNF845, SHFL, PTPRR, WDR45, MAP3K10, CD6, PDCD7, FLT3, DUSP5, LIG4, SLIT1, MYPOP, NRSN2, KCNJ12, PLEKHA2, NDUFAF6, COCH, TIMM50, LYNX1, IDH3A, TCEAL1, R3HDM4, GNG7, OSTF1, PTPA, SLC2A13, EFL1, SLC2A14, CLCN7, ABRAXAS2, KLHL26, PNMA8A, CRCP, MAGED2, TUBB4A, CRIP2, RAB14, ZNF540, ZNF628, UBXN6, PGM2L1, NAPG, MADCAM1, CBX7, FEN1, KLK10, SHD, PALM, DGAT2, RBM23, TIAM1, MKRN1, SPRED1, DNM1, RUNDC3A, ULK3, PNMA6F, ASB2, VPS18, GNB3, NEFM, SPIRE2, OSBPL8, SPRING1, CNNM1, EPHB6, STIM1, RAB37, GPI, TTLL1, AKAP1, UBR7, CIPC, FAM135B, ZNF77, WDR25, CDC123, ANXA11, SEZ6L, ZNF367, SART3, CACNB3, LMO7, ZNF829, SPMIP5, BLTP3B, CDK16, PSMD7, SLC26A11, SPATA7, ANKRD13D, RRP1B, CIC, TLE4, CMTM4, WNT10B, ZNF331, EBF3, CPNE6, SPRYD4, DMWD, PSMD13, MINK1, GNAO1, RNFT2, OCRL, RASL11A, ATP23, IRGQ, TLK2, TTC9B, LTBP2, TEDC2, UBE2D1, ZNF410, SEL1L, EIF3C, ARSG, PVALEF, DPP3, OTOGL, ZNF219, CFAP61, WIZ, NOTUM, C1GALT1C1, FBXO34, AGAP4, TPM1, CRK, DBF4B, RBM48, C14orf132, CWF19L1, CADPS2, COX10, DPF1, ACOT9, ADGRB1, GOT1, KATNB1, JKAMP, SLC68A1, GRIP1, LEO1, ZFP90, ADAM20, AKR1E2, DPAGT1, WSB2, KLLN, TOM1, LASP1, ATP2A3, SMARCA1, RNF26, DCLK1, MARK4, HTR5A, POLE, HYLS1, CNTNAP3, DPYSL2, EPOP, TMEM97, PHLPP2, NRXN2, TCP11L1, RILP, UBE2O, TNPO3, SNTG1, CDIP1, MIS18A, TBKBP1, TMEM106C, TANGO6, SAMM50, SLC16A8, PIP5K1C, RNF139, TTC9, SLC35E4, SYT15, FSCN2, FGF22, CCNA1, ZBTB45, ELK1, PCBP3, CDH8, DRG2, OSBP2, CILP2, CCDC91, GPRASP2, DYNLT3, VPS51, NR4A1, RTL8C, GNG13, CRB3, PANX2, ZNF544, SMPD3, CFAP119, TMUB2, DKK1, NUDT11, UNKL, TLNRD1, PPP5C, G6PD, IQSEC3, ZPR1, LPCAT4, CKMT1B, LTK, SLC45A4, DGKZ, MGRN1, HACD1, PALM3, SORCS3, LILRB5, ZNF649, RTL8B, PDXK, APLP2, MMP15, ADORA2A, GAREM1, P4HA3, CCDC6, JPT1, BFSP1, DBNDD1, ADCY9, RASGRF1, TRPC6, WDR5, ZNF324B, PRPSAP1, KIAA1549L, CRTAM, IER2, TSPAN18, SPOP, CD27, SULT2B1, INIP, GSR, TOMM40, SRP54, CDC25B, BAHD1, ST13, TAFA2, CHAC1, EID2B, PRKACA, LY6E, SH2D3C, SLC35F2, BTBD2, RRP7A, GPR137C, CDKN1B, DCAF4, METTL1, MEIOB, ZER1, RNF215, MEIS2, PPP1R1A, SPTBN2, ERCC2, ATP8A2, NDFIP2, TSLIG3B, NETO1, CES5A, GLT1D1, ARHGDIA, KRT86, CDK17, INVS, FERRY3, QTGAL, UNC5D, LY6H, OPTN, TIMP2, FBXO16, ZNF749, DDRGK1, HEATR3, C2CD4C, BTBD6, ELMOD1, UGCG, VPS26B, WWP1, PHYHIP, ZNF416, SVIP, SRSF6, JPH3, CYP7B1, ADISSP, SLC25A42, KCNA5, KANSL2, GPN3, TBCD, XPNPEP2, MYH10, PTHLH, KIF21A, MAPK3, CYTH2, INPP5A, ZNF707, CCR10, NT5DC3, PHLDB3, NEUROD2, FOXK2, PTPRM, MGAT3, AQP11, RAC3, USP47, FOXJ2, NOMO1, RAB22A, TANGO2, INSYN1, NDRG3, SLC30A4, DDHD2, ZNF223, TMEM121B, SUDS3, KIAA0513, SYN1, HSD11B1L, TMX4, KCTD2, AGAP3, SPRN, PTPN5, PRC1, CYGB, CDK5R1, GDPD1, SLC22A17, DDX6, FLRT3, ZNF575, DIAPH2, HLF, SMARCD3, PITRM1, PTF1A, STRC, ASS1, CCDC3, LGMN, UBL4A, LHX6, DCT, ZMYND11, R3HDM2, SPATS2, CDCA5, RRAGA, TMEM266, SIM2, DAB2IP, SHISA9, INSM1, FGF9, EIF2S3, BMS1
Column: elife-70779-fig8-data2.xlsx-Raw_enrichment_results-Unnamed_79
Caption: of the adjusted p-value of each term. See also Figure 8—source data 1 and **Figure 8—source data 2**  Enrichment results of the genes in the consensus module (colored ‘turquoise’)

Paper: PMC9005191 (part 9 of 167)
